Paper: PMC8261145
Source: Rummagene, which extracts columns of genes from supplementary tables. Genes are given as human symbols even where the study used another organism, and not in the table's order.

Column: fendo-12-674616.nxml--Gene
Caption: Eighteen DEGs ( **Table 2**)  The DEGs between the high and low TMB groupsMTRNR2L12CD19PTGDSMATN1MTRNR2L8NEFHNR4A3TFF2NR0B2PAX5COL9A3MYOCSLC5A5FCER2IHHIL37HMGCS2ODF3L1
Genes (16): CD19 CIMAP1C COL9A3 FCER2 HMGCS2 IHH IL37 MATN1 MYOC NEFH NR0B2 NR4A3 PAX5 PTGDS SLC5A5 TFF2
